Paper: PMC3412851 (part 9 of 9)
Source: Rummagene, which extracts columns of genes from supplementary tables. Genes are given as human symbols even where the study used another organism, and not in the table's order.

Column: pone.0042377.s004.xls-down-Associated_gene_name
Caption: 4 of the 6 RCCC samples and 1866 by 5 and 626 in all (**Table S4**)  The Number of each Differentially Expressed LncRNA in six pairs of Samples.(XLS)  Click here for additional data file
Genes (1483): A1BG, A1CF, AAK1, ABCA1, ABCA3, ABCB5, ABCB8, ABCC5, ABCD1, ABHD14A, ABHD14B, ABHD16A, ABHD17B, ABI2, ABO, ACMSD, ACOT2, ACP1, ACSF3, ACSM5, ACSS1, ACTC1, ACTG1, ADAM19, ADAMTS15, ADAMTS16, ADAMTS19, ADAMTS9, ADAMTSL1, ADARB2, ADCY10, ADCY5, ADGB, ADGRD2, ADGRG6, ADGRL3, ADGRV1, ADORA1, ADORA2A, ADPGK, ADRM1, AFF1, AFG1L, AFG2A, AGAP9, AGBL4, AHI1, AIFM1, AIG1, AK4, AK9, AKAP11, AKAP13, AKAP19, AKR1C1, AKR1C2, AKR1C3, AKT2, ALB, ALDH1A3, ALDH7A1, ALG13, ALG1L2, ALG2, ALG3, ALKAL2, ALOX12B, ALPL, AMMECR1L, ANKHD1, ANKHD1-EIF4EBP3, ANKRA2, ANKRD13C, ANKRD13D, ANKRD34A, ANKRD35, ANXA8, ANXA8L1, AP3B2, API5, APOE, APOO, APP, APPBP2, AREG, ARHGAP11A, ARHGAP11B, ARHGAP18, ARHGAP44, ARHGAP5, ARHGDIG, ARHGEF26, ARHGEF28, ARHGEF33, ARHGEF7, ARID1A, ARIH2, ARMCX5-GPRASP2, ASAH1, ASB1, ASB6, ASCC1, ASH1L, ASIC3, ASMTL, ASTN2, ASXL2, ATAD2B, ATF4, ATG13, ATL2, ATP11A, ATP13A5, ATP1A1, ATP1B3, ATP5MC2, ATP6AP1, ATP6V0E2, ATR, AXDND1, B4GALT4, B4GALT6, BAALC, BABAM2, BAIAP2, BANK1, BASP1, BBX, BCAR3, BCAS4, BCL2L11, BCL2L13, BCOR, BDNF, BICRA, BIRC6, BLOC1S3, BLTP2, BMP1, BMP7, BOK, BOLA3, BORCS8, BORCS8-MEF2B, BPHL, BRCA1, BRINP3, BRWD1, BTD, BTF3, BTRC, BZW1, C10orf71, C15orf61, C16orf54, C1orf116, C1orf146, C1orf174, C1orf52, C21orf91, C5orf34, C6orf52, C9orf40, C9orf85, CAB39, CACNA1G, CACNA2D4, CACNB2, CADM2, CAGE1, CALCOCO1, CAMTA1, CAMTA2, CAP2, CAPN7, CARD19, CARNMT1, CASK, CASP10, CASTOR2, CASZ1, CATIP, CATSPER2, CATSPERT, CBR3, CC2D2B, CCAR1, CCDC106, CCDC107, CCDC120, CCDC134, CCDC146, CCDC154, CCDC167, CCDC7, CCDC74A, CCL14, CCL15, CCL4L1, CCL4L2, CCN4, CCNB3, CCND1, CCNDBP1, CCNJ, CCNT2, CCT5, CD160, CD24, CD2BP2, CD36, CD38, CD59, CD79A, CDC14B, CDC42BPA, CDC42EP3, CDC50A, CDC50B, CDH4, CDK11B, CDK6, CDPF1, CDYL, CEBPZ, CEL, CELF1, CENPM, CEP170, CERKL, CFAP100, CFAP206, CFAP44, CFAP47, CFL2, CFLAR, CFTR, CHFR, CHODL, CHRNA4, CHST13, CHUK, CIAO3, CIB2, CIRBP, CLCA4, CLDN11, CLIC5, CLMN, CLSPN, CLXN, CLYBL, CNN2, CNOT1, CNOT10, CNOT2, CNOT4, CNPY1, CNTF, CNTN2, CNTROB, COBLL1, COL1A1, COL25A1, COL26A1, COL4A3, COL9A3, COLEC11, COLQ, COMMD10, COMT, COPA, COPG2, COPS7B, COPS8, CORIN, COXFA4L2, CPEB1, CPLX2, CPT2, CPVL, CRADD, CRAT, CREBZF, CRNN, CROCC, CROT, CTAG2, CTDP1, CTDSP2, CTIF, CTNNA2, CTNNB1, CTPS2, CTSD, CTSK, CWF19L1, CXCL9, CXorf58, CYB561A3, CYB5D1, CYB5D2, CYP11A1, CYP1B1, CYP21A2, CYP4V2, CYREN, CYTH2, DACH2, DAW1, DBH, DBNDD2, DCAF11, DCAF6, DCAF8, DCLK1, DCST1, DDX3X, DDX4, DDX5, DENND1A, DEXI, DGAT2, DGKB, DGKH, DHDDS, DHFR, DHRS13, DHRS4, DHX35, DIRAS1, DISP1, DLC1, DLEU7, DLG1, DLG5, DLGAP4, DMAC2, DMD, DNAH2, DNAH8, DNAJC27, DNAJC3, DNM3, DNPEP, DOP1B, DPP4, DRC4, DSCAM, DSTN, DTL, DTWD2, DUSP6, DXO, DYNLL1, EBF1, ECE2, ECHDC1, EDA, EDEM2, EFCAB13, EGFLAM, EGR2, EHBP1, EIF1AX, EIF4A2, EIF4E2, ELAPOR2, ELAVL2, ELFN2, ELK4, ELL, ELOA, ELOVL2, ELP4, EMC10, EMILIN1, EMX2, ENOX1, ENTHD1, ENTPD1, ENTPD3, EOLA1, EPB41L4A, EPDR1, EPHB1, EPHB2, EPSTI1, ERBB4, ERBIN, ERC1, ERC2, ERG, ERI3, ERV3-1, ERVV-1, ESAM, ESD, EXOC3L4, EXOSC7, EXPH5, EXT1, EYA4, EYS, EZH2, F10, F11R, FAAH2, FAAP100, FABP6, FAM114A1, FAM149B1, FAM151B, FAM169A, FAM20A, FAM25C, FAM25G, FAM47E, FAM53B, FANCD2, FANK1, FAR2, FAS, FBLN1, FBLN2, FBXL13, FBXL22, FBXO31, FBXW2, FCHSD2, FDFT1, FDPS, FEM1A, FER, FERD3L, FETUB, FEZ1, FGD4, FGD5, FGD6, FGF14, FHIP1A, FIBCD1, FKBP1A, FKBP8, FLOT2, FMNL1, FMR1, FNDC3A, FOXD1, FOXK2, FOXM1, FOXO1, FRMD3, FRMD4A, FSTL4, FSTL5, FUCA2, FUT1, FXYD2, FXYD6-FXYD2, FYRD1, FZD3, FZD4, G0S2, G6PC3, GABRA3, GALNS, GALNT1, GALNT10, GALNT15, GALNT9, GALNTL6, GARRE1, GAS6, GBP5, GCFC2, GCLC, GCN1, GCNT2, GCSH, GDF15, GFPT1, GHRL, GIGYF1, GJA9, GJD2, GLB1, GLB1L, GLDC, GLG1, GLI3, GLIS3, GLYCTK, GNA12, GNA14, GNAS, GOLGB1, GPATCH2, GPC5, GPC6, GPHRA, GPHRB, GPKOW, GPR107, GPR132, GPRIN2, GRID1, GRIN1, GRIP1, GRK3, GRM8, GSTM3, GTF2A1L, GTF2I, GTPBP1, GTSE1, H2AZ2, H2BC18, HACD2, HACL1, HAND2, HAPLN4, HAPSTR1, HARBI1, HDAC7, HDAC9, HDGFL1, HDHD2, HDHD5, HEXD, HEXIM1, HEXIM2, HHATL, HHIP, HIC1, HIF1A, HIPK1, HIRA, HJV, HLA-F, HLCS, HM13, HMG20A, HMG20B, HNRNPDL, HNRNPLL, HNRNPU, HOXA1, HOXA11, HOXA5, HOXA7, HOXB13, HOXB3, HOXB5, HOXB6, HOXC10, HOXC4, HOXC6, HOXC9, HOXD10, HOXD13, HOXD4, HOXD8, HOXD9, HRG, HRH1, HS3ST4, HSD11B1, HSD17B14, HSDL1, HSFX1, HSFX2, HSP90B1, HSPA5, HTR2A, HYCC2, ICA1, IDH1, IDI2, IFITM3, IFNG, IGF2BP3, IGLL5, IGSF1, IGSF11, IL10RA, IL17RB, IL1R2, IL1RAP, IL21R, IL26, IL6R, INO80D, INPP4B, INSL3, INTS6, IP6K2, IPPK, IQCH, IQCN, IQGAP2, IQSEC2, IQSEC3, IRF2BPL, ISM1, ISYNA1, ITCH, ITGA10, ITIH3, ITPR1, JAK1, JAK2, JAKMIP2, JAKMIP3, JDP2, JMJD1C, JMY, JUND, KANK1, KAZN, KBTBD4, KCNAB1, KCNG1, KCNIP2, KCNJ10, KCNJ14, KCNJ16, KCNMA1, KCNN2, KCNQ1, KCNS3, KDELR2, KDM4A, KDR, KHK, KIAA0825, KIAA0930, KIAA1671, KIAA1755, KIF13B, KIF20B, KIF21B, KIF9, KLC3, KLHDC9, KLHL23, KLHL6, KMT2A, KMT2C, KPNA5, KTI12, KTN1, KXD1, L3MBTL1, LAIR1, LAMTOR3, LBX2, LCMT1, LCN6, LDB2, LDLRAD4, LEF1, LEPR, LHFPL3, LHX4, LHX8, LIG3, LIMS3, LIN7C, LITAF, LIX1L, LMAN2L, LMLN, LMTK1, LMX1A, LNPEP, LOC100533997, LOXL1, LPP, LPXN, LRBA, LRP8, LRRC25, LRRC52, LRRC8A, LRRC8B, LRRC8C, LRRN2, LRTM3, LSM4, LSS, LTV1, LYG1, LYPD6B, LZTS2, MACC1, MAFG, MAGEA10, MAGI1, MAGI2, MAGI3, MAGIX, MAL, MAN2C1, MAP3K1, MAP3K14, MAP6, MAPKAP1, MAPRE3, MAST2, MATN1, MATN3, MAZ, MBOAT1, MCC, MCF2L, MCHR2, MCPH1, MCTP1, MDM2, MDM4, MECOM, MED27, MEF2B, MEI1, MELTF, MET, METAP1, MGA, MIA2, MICAL2, MICU2, MID1IP1, MIDEAS, MIEN1, MIGA1, MINDY4, MINK1, MLH1, MLLT10, MLLT3, MMP23B, MMP25, MMS22L, MOB2, MOBP, MOGAT1, MORF4L2, MOV10, MPC2, MPDU1, MPHOSPH8, MRC2, MRPL19, MRPL48, MRPS30, MRPS9, MRRF, MRTFA, MSC, MSH3, MTHFD1, MTHFD2, MTMR7, MTURN, MUC12, MYCBP, MYCBP2, MYCL, MYL9, MYLK, MYO1E, MYOT, MYSM1, N4BP2L2, NAALADL2, NAT8, NAV1, NAV2, NBPF10, NBPF11, NCBP1, NCBP2, NCK2, NCR1, NCR2, NDEL1, NDST3, NEBL, NECAP1, NEDD4L, NEGR1, NEK11, NEK7, NES, NFASC, NFAT5, NGF, NGLY1, NGRN, NHERF4, NIPA2, NKX2-1, NLRP9, NME7, NMRK1, NNT, NODAL, NOL10, NOP14, NOVA1, NOX4, NR1D1, NR2C2, NR2F1, NR2F2, NR3C1, NR4A1, NR4A3, NR6A1, NRCAM, NRDC, NREP, NRG3, NRIP1, NRP1, NT5C, NT5DC1, NT5DC2, NTN4, NUDT15, NUDT16, NUDT17, NUMA1, NUP58, NUP98, NUTM2G, NVL, NXF2, NXF2B, OAZ1, OCLN, OGFOD3, OIP5, OLA1, OPCML, OPHN1, OPN1MW, OPN1MW2, OR13H1, OR52B6, ORAI2, OSTF1, OTP, PAK1IP1, PAM, PAN3, PANK2, PAPPA, PARD3, PARD3B, PARD6G, PARL, PARM1, PARVG, PATJ, PAX2, PBX3, PCBD2, PCCA, PCDH11X, PCDH17, PCDH7, PCDH9, PCDHB14, PCDHB2, PCGF1, PCMT1, PCMTD1, PCOLCE, PCSK7, PCYT1B, PDE11A, PDE1C, PDE4C, PDE4D, PDE6B, PDGFC, PDHB, PDIA2, PDIK1L, PDK2, PDLIM2, PDP2, PDPK1, PDS5A, PDZD7, PDZK1, PEA15, PEAK1, PEBP4, PEDS1, PEDS1-UBE2V1, PEX11B, PEX26, PFN2, PGAM1, PGAP2, PGC, PGM5, PGPEP1, PGR, PHB2, PHC1, PHC2, PHC3, PHF1, PHKA1, PHOSPHO2-KLHL23, PHYHIPL, PIAS3, PIEZO1, PITPNM2, PKD1L3, PKD2L2, PKHD1, PLAGL1, PLCE1, PLD5, PLEC, PLEK, PLEKHA4, PLOD2, PLP1, PLP2, PLPP3, PLS3, PLXNA4, PLXNB3, PODN, POLA1, POLR1B, POLR3C, POLR3GL, POMT1, POP4, POTEG, POU5F1, PPARA, PPARD, PPP1R13B, PPP1R15B, PPP1R16A, PPP1R3C, PPP1R3F, PPP1R9A, PPP2R2B, PPP2R2D, PPP2R5A, PPP2R5E, PPP3CB, PPP3CC, PPP5C, PPP6R2, PPT2, PRAC1, PRAF2, PRAP1, PRDM2, PREX1, PRKAB2, PRKAR2B, PRKCE, PRKCH, PRKCQ, PRKRA, PRKX, PRPF31, PRPF39, PRR14, PRR29, PRRC2B, PRRC2C, PRRT2, PRSS2, PRSS56, PSD4, PSMD13, PSMD6, PTDSS2, PTGER3, PTGES2, PTK7, PTN, PTP4A2, PTPN21, PTPRG, PTPRM, PTPRN2, PTPRR, PTPRT, PUDP, PUF60, PUM2, PVRIG, QSOX1, QTMAN, RAB11FIP2, RAB17, RAB3B, RAB3GAP2, RAB5A, RABGAP1L, RABL2A, RABL3, RAD51, RAD51B, RAE1, RAI2, RALGAPA1, RALGPS2, RAP1GDS1, RAP2B, RAPGEF3, RARA, RARRES1, RARS2, RASA2, RASA4, RASSF8, RB1, RB1CC1, RBAK-RBAKDN, RBBP4, RBKS, RBM14, RBM14-RBM4, RBM15B, RBM25, RBM33, RBM34, RBM39, RBM5, RBM8A, RCBTB2, RCC1, RCL1, RDX, RERE, REV3L, RFX3, RFX5, RFXANK, RGL2, RGL4, RGPD1, RGPD2, RGS5, RHBDL2, RHD, RHPN1, RIMBP2, RIMKLB, RIPK2, RIPPLY2, RNF115, RNF144A, RNF185, RNF186, RNF207, RNFT1, RNLS, RO60, ROBO2, ROGDI, ROS1, RPA1, RPH3AL, RPL14, RPL21, RPP25, RPS7, RRAGC, RREB1, RRN3, RSBN1L, RSRC1, RTN4IP1, RUNDC3A, RUNX1T1, RYK, SAP30L, SAPCD1, SARM1, SART1, SAT2, SATB2, SBF1, SBF2, SCAI, SCAMP5, SCARB2, SCARF1, SCCPDH, SCIN, SDAD1, SDCBP2, SDK2, SEC13, SEC14L1, SEC24D, SEC61B, SEC62, SEL1L3, SELL, SEMA3F, SEMA5A, SEMA6A, SEMA6D, SERF1A, SERF1B, SERHL2, SERINC5, SERPINB9, SESN1, SET, SETD2, SETMAR, SEZ6L, SF1, SFI1, SFPQ, SFXN5, SH3BP5, SH3GLB1, SH3GLB2, SH3TC2, SH3YL1, SHANK2, SHBG, SHFL, SHH, SHMT2, SHROOM1, SHROOM3, SIAE, SIDT2, SIN3A, SIRPG, SIX3, SLA, SLC13A2, SLC15A1, SLC16A1, SLC1A7, SLC22A15, SLC22A3, SLC22A5, SLC24A2, SLC25A13, SLC25A21, SLC25A25, SLC25A6, SLC26A9, SLC29A2, SLC32A1, SLC38A10, SLC41A1, SLC44A3, SLC48A1, SLC4A3, SLC4A9, SLC5A10, SLC7A11, SLC7A13, SLCO4A1, SLIT3, SMARCA5, SMCO4, SMG5, SMG7, SMIM14, SMN1, SMN2, SMPD1, SNAP25, SNAP47, SNCA, SNRPB2, SNRPC, SNX14, SNX20, SNX5, SOCS2, SOD1, SOD2, SOHLH1, SOX15, SOX17, SOX8, SP100, SP3, SPATA17, SPATA32, SPATA6, SPDYE3, SPECC1L, SPIN1, SPNS3, SPTLC1, SREBF2, SRRT, SRSF1, SRSF11, SRSF12, SSBP1, SSBP4, SSX3, SSX4, SSX4B, SSX5, ST18, ST3GAL3, ST6GALNAC2, ST7, ST8SIA4, STAG1, STAG2, STAG3, STARD4, STARD7, STAU2, STIM2, STK16, STON1-GTF2A1L, STON2, STPG3, STX17, SUCLA2, SUSD3, SV2C, SVIL, SYN2, SYNC, SYNPO2, SYS1, SYT15, SYT2, SYTL4, SZT2, TAF15, TAF9B, TAGLN, TAL1, TANC1, TANGO2, TAX1BP1, TBC1D8, TBC1D9, TBL1XR1, TBR1, TCERG1L, TCF12, TCF21, TCF7, TECPR2, TEF, TENM4, TEPSIN, TEX261, TEX264, TFAP2A, TFDP1, TFDP2, TFE3, TG, TGIF2, THAP9, THBS3, THRA, THSD7A, TIAM1, TICAM2, TIMMDC1, TLN2, TLR4, TLR6, TLX3, TMED7-TICAM2, TMEM131, TMEM140, TMEM150A, TMEM161B, TMEM18, TMEM182, TMEM244, TMEM245, TMEM248, TMEM254, TMEM39B, TMEM47, TMEM51, TMEM59, TMEM67, TMEM70, TMPRSS3, TMPRSS4, TNFRSF13C, TNFSF10, TNIK, TNS2, TNXB, TOGARAM1, TOMM20L, TONSL, TOP1, TOP6BL, TOR1AIP2, TP53TG5, TP73, TPM3, TPM4, TPST2, TRAF3IP2, TRAF3IP3, TRAP1, TRAPPC1, TRAPPC13, TRDN, TRHDE, TRIM23, TRIM3, TRIM34, TRIM36, TRIM39, TRIM54, TRIM6, TRIM6-TRIM34, TRIP11, TRPA1, TRPC5, TRPV2, TSC1, TSC22D2, TSHZ2, TSNAX, TSPAN9, TSSK1B, TSSK4, TSTD1, TTC21B, TTC9, TTN, TUBA4A, TWF2, TXLNB, TXNDC12, TXNIP, UBAC2, UBE2L3, UBE2Q1, UBFD1, UBR3, UBXN10, UBXN2B, UBXN6, UCHL5, UGDH, UGGT1, UGT1A10, UGT1A4, UGT1A5, UGT1A6, UGT1A7, UGT1A8, UGT1A9, UNC13D, UNC45A, UNC5C, UNK, UPB1, URB1, URGCP, USH2A, USP12, USP19, USP3, USP54, UTP15, VCF1, VDR, VHL, VPS13A, VPS52, VTI1A, VTI1B, VWA5B2, VWA8, WAC, WARS2, WASHC1, WASL, WBP2NL, WDFY2, WDFY3, WDFY4, WDR11, WDR24, WDR35, WDR45, WDR81, WDR83, WDR90, WDTC1, WEE2, WFIKKN2, WFS1, WHR1, WLS, WNK3, WT1, WWC3, WWOX, XIRP2, XKR4, XKR6, XPC, XRRA1, YJU2, YME1L1, ZBTB10, ZBTB16, ZBTB17, ZBTB20, ZBTB46, ZCCHC10, ZCCHC7, ZDHHC3, ZDHHC4, ZEB2, ZFAND1, ZFHX2, ZFP91, ZFPM2, ZFR2, ZFY, ZMPSTE24, ZMYM4, ZMYM6, ZNF133, ZNF140, ZNF165, ZNF280D, ZNF282, ZNF286A, ZNF287, ZNF335, ZNF385B, ZNF41, ZNF473, ZNF485, ZNF497, ZNF503, ZNF518A, ZNF518B, ZNF521, ZNF529, ZNF561, ZNF577, ZNF608, ZNF667, ZNF710, ZNF775, ZNF804A, ZNF81, ZNF821, ZNF837, ZNRF1, ZSCAN2, ZSWIM8, ZWINT, ZZEF1

Column: pone.0042377.s004.xls-up-Associated_gene_name
Caption: 4 of the 6 RCCC samples and 1866 by 5 and 626 in all (**Table S4**)  The Number of each Differentially Expressed LncRNA in six pairs of Samples.(XLS)  Click here for additional data file
Genes (1161): A2M, AADAC, AADACL2, AAGAB, AAK1, ABCD4, ABHD17B, ABL2, ACAA2, ACACA, ACOT13, ACSBG2, ADA2, ADAM32, ADAMTS2, ADAMTS6, ADAMTSL1, ADCY5, ADCY9, ADGRE3, ADGRG2, ADIPOR2, ADIRF, ADK, ADORA2A, ADRA1B, ADRM1, AGAP1, AGAP2, AGAP9, AGO4, AGPAT4, AGPS, AIMP2, AK1, AK9, AKAP19, AKAP9, AKR1C1, AKR1C2, AKR1C3, AKT3, ALDH1A3, ALG13, ALG3, ALKBH3, ALLC, ALS2, AMY2B, ANK1, ANKDD1A, ANKH, ANKRD34A, ANKRD35, ANKRD44, ANKRD55, ANTXR2, ANXA2, AP3S1, APC2, APCDD1L, APLNR, APOA1, APPBP2, AQR, ARF1, ARHGAP15, ARHGAP18, ARHGAP40, ARHGAP5, ARID4A, ARL17A, ARMC2, ARMC5, ARMC9, ARNT2, AS3MT, ASAP1, ASCC1, ASH1L, ASMTL, ASXL2, ATAD1, ATF7IP, ATG10, ATG12, ATP10D, ATP1A1, ATP1B4, ATP5MF-PTCD1, ATP6AP1, ATP6V0A2, ATP6V0E2, ATP6V1G3, ATP7B, ATP8A1, ATRIP, ATRN, ATXN1, ATXN7L1, AVL9, AXDND1, BANK1, BCAR3, BCAS3, BCR, BEAN1, BGN, BICC1, BID, BIN3, BIRC5, BMP1, BMP8A, BNC2, BNIP3L, BRCA1, BRD3, BRWD1, BTBD19, BTBD2, BTBD8, BTBD9, BZW1, C11orf96, C16orf90, C1GALT1, C1RL, C1orf174, C1orf52, C2orf81, C8orf44-SGK3, C9orf85, CA5B, CA6, CACUL1, CADPS, CALCB, CALN1, CAMTA1, CANX, CAP2, CARD14, CARD8, CARNMT1, CASK, CASP12, CASP8, CASTOR2, CASZ1, CAT, CATSPER2, CBX5, CCAR1, CCDC141, CCDC50, CCDC60, CCDC74B, CCL14, CCL15, CCL4L1, CCL4L2, CCN4, CCNB2, CCNT2, CCR6, CD160, CD44, CD58, CD59, CD6, CDC27, CDC42EP3, CDC50B, CDC73, CDH12, CDRT4, CEBPZ, CELF2, CEMIP, CENPF, CEP126, CEP295, CEP43, CEP57, CEP95, CERT1, CES2, CFAP126, CFAP206, CFAP61, CFLAR, CHD3, CHD6, CHD8, CHIC1, CHKA, CHORDC1, CIAO2B, CIRBP, CISD1, CLCC1, CLEC4A, CLIC2, CLMN, CMIP, CMTM6, CNN3, CNNM3, CNP, CNST, COL18A1, COMMD6, COPA, COXFA4L2, CPEB3, CPSF4, CRADD, CRB2, CRELD1, CRIM1, CRLS1, CSF2RA, CSMD3, CTAG2, CTBP1, CTDNEP1, CTNNA2, CTNNB1, CTSO, CUL1, CUL4B, CXADR, CYP17A1, CYP21A2, CYREN, DAAM2, DBNDD2, DCAF4, DDX10, DDX3X, DDX5, DEMA1, DENND1B, DENND3, DESI1, DESI2, DEXI, DGCR2, DHFR, DHX15, DHX35, DIAPH1, DIP2C, DIPK1B, DLAT, DLGAP1, DMD, DNA2, DNAAF2, DNASE1L1, DNM3, DOLK, DOP1A, DPH5, DPM2, DPYD, DTD1, DTWD2, DTX2, DUSP4, DUSP7, DYNLL1, DYNLL2, DYRK2, ECE2, ECHDC1, ECSIT, EDA, EDN1, EEF1G, EEIG1, EGFLAM, EGR3, EHMT1, EIF4A1, EIF4E3, ELAPOR2, ELK4, ELMO1, ELOB, EMX2, ENG, ENO1, ENOPH1, ENPP1, ENTPD1, EPB41, EPB41L4A, EPB41L5, EPS15, EPS15L1, ERCC6, ERCC6L2, ERG, ERGIC3, ERICH6, ERV3-1, ESRP2, ETS2, EXOC4, EXOC6B, EXPH5, EYA2, F11R, FAM110A, FAM135A, FAM151B, FAM156A, FAM156B, FAM184B, FAM20B, FAM222B, FAM47E, FAM86B1, FANCC, FAR2, FAT3, FBLN2, FBRS, FBXL13, FBXL20, FBXW4, FEM1C, FER, FGD4, FGD6, FGF13, FGF14, FGFR1OP2, FGGY, FKBP5, FLRT2, FMN2, FOSL2, FOXN3, FRAS1, FRAT2, FREM3, FRG1, FRK, FRMPD4, FTCD, FTO, FUBP3, GAB1, GABARAP, GABPB1, GABPB2, GALNT1, GALNT10, GALNT15, GALNT18, GAPDHS, GARIN4, GATC, GBA3, GCM2, GCNT2, GDF11, GFOD2, GGA3, GGNBP2, GIGYF2, GJD3, GLB1, GLG1, GLRX5, GLS, GMDS, GMEB2, GNA14, GNAI3, GNPTG, GOLGA6L10, GOLPH3, GON4L, GPBP1L1, GPHN, GPHRA, GPHRB, GPN3, GPR157, GRAMD1C, GRAPL, GRIN2B, GTF3C3, GUCY1A1, GYS1, H2AC18, H2AC19, H2AJ, HACD2, HAND2, HAUS7, HDAC4, HDLBP, HEATR1, HECW2, HELZ, HHIP, HIF1A, HIKESHI, HILPDA, HINT1, HJV, HLA-B, HLA-F, HMGB1, HNRNPA1, HNRNPDL, HNRNPK, HNRNPU, HORMAD2, HOXA1, HOXA11, HOXA3, HOXA4, HOXB2, HOXB3, HOXB9, HOXC4, HOXC6, HOXC9, HOXD10, HOXD8, HOXD9, HP1BP3, HSD17B1, HSDL2, HSF2BP, HSPA4L, HYCC2, IBA57, IFI44, IFI44L, IFT172, IFT46, IGFBP7, IGLL5, IL15RA, IL17D, IL17RA, IL17RC, IL6ST, ILRUN, INHBA, INO80D, INPP5B, INPP5F, INTS6, INVS, IPO13, IRAK3, IREB2, IRF2BP2, IRF6, ISY1, ISY1-RAB43, ITCH, ITGA10, ITPRIPL2, ITSN2, JAKMIP3, JAM3, JMJD1C, JMJD4, JMY, JPH3, KALRN, KANK1, KANSL1L, KCNG3, KCNMB3, KCNQ1, KCNQ3, KCNV2, KDM1A, KDM2A, KDM2B, KDM5C, KIAA0825, KIAA1217, KIAA1671, KIAA1958, KIF11, KIF13A, KIF23, KIFC1, KIZ, KLF17, KLF6, KLHDC1, KLHDC2, KLHL23, KLHL6, KMT2C, KMT2E, KPTN, KRT18, L3MBTL4, LAGE3, LAMA3, LAMA5, LAMP2, LAMTOR3, LATS2, LBX2, LCAT, LCORL, LDB2, LDLRAD3, LGALS8, LHPP, LHX2, LIMS1, LIMS3, LINGO1, LIX1L, LMF1, LMNTD2, LONP2, LOXL1, LPIN2, LPP, LRCH2, LRCH3, LRR1, LRRC27, LRRC37A2, LRRC40, LRRFIP1, LRRK1, LSG1, LST1, LYG1, LYST, MAGI1, MAGOH, MAN1B1, MAP4K3, MAP7, MAPK14, MAPKAPK2, MAPKAPK5, MAPRE2, MAPT, MAT2A, MBNL2, MCF2L, MCMDC2, MCRIP2, MCTP2, MCTS1, MDM2, MED19, MED30, MELTF, MERTK, MESD, MET, METAP1, MFAP3, MGAT1, MGAT2, MIA2, MIA3, MICAL2, MIGA1, MINK1, MLLT10, MMP24, MNX1, MORN1, MPND, MPPE1, MR1, MRPS22, MRPS27, MRPS31, MRPS6, MRPS7, MSH6, MSRB3, MTF1, MTFP1, MTHFD1, MTSS1, MTX1, MVD, MYADM, MYCN, MYLK, MYSM1, MZT2A, N4BP2L2, NAALADL2, NAPA, NBPF10, NBPF11, NBPF15, NCOR1, NCR3, NDUFB2, NEGR1, NEK7, NEMF, NENF, NFATC3, NFIB, NHLRC2, NIM1K, NLK, NMBR, NME1-NME2, NME2, NME7, NMT2, NNT, NOP14, NOP56, NR2F2, NR3C1, NR4A1, NR4A3, NR6A1, NRDC, NRXN3, NSD1, NSMCE1, NSMCE2, NTM, NTN4, NUDT17, NUFIP2, NUP153, NUP210L, NUP62CL, NUTM2G, NYX, ODC1, OGFOD3, OGFR, OIT3, OR10R2, ORMDL2, OSBPL9, OSGEPL1, P3H2, PACRG, PAFAH1B2, PAM, PAN3, PAPSS1, PAQR5, PARD3, PARG, PARM1, PARP8, PAXIP1, PCBP1, PCDH11X, PCDH11Y, PCGF1, PCGF3, PCSK5, PCYT1B, PDCD4, PDCD6IP, PDE1C, PDE2A, PDE4DIP, PDE8B, PDIA3, PDIA5, PDS5A, PDZD2, PDZK1, PEAK1, PEBP4, PEX11B, PGCKA1, PGM3, PGM5, PHC3, PHF14, PHOSPHO2-KLHL23, PHRF1, PIAS3, PIGK, PIK3CD, PIKFYVE, PIN4, PIP5KL1, PITPNB, PITPNM2, PIWIL3, PJA2, PKD1L3, PKP4, PLAC1, PLAGL1, PLCH1, PLCH2, PLPP1, PLXNA2, PLXNC1, PMS2, PODXL, POLE2, POLK, POLR1E, POLR3C, POLR3GL, POM121, POMZP3, POPDC3, POTEF, POU2F1, PPIAL4D, PPIAL4F, PPOX, PPP2R2A, PPP2R3C, PRDM11, PRKAG2, PRKAR1B, PRKAR2A, PRKCE, PRKCH, PRKCQ, PRLR, PROSER2, PRRC2B, PRRC2C, PRSS1, PRSS2, PRSS38, PRSS57, PSIP1, PSMA3, PSMA8, PSMB7, PSMB8, PSMD14, PSMD5, PSMD6, PSMD7, PSMG4, PSPC1, PTCD2, PTGER3, PTP4A1, PTPN14, PTPRC, PTPRD, PTPRG, PTPRM, PTPRN, PTPRN2, PTPRT, PURA, PVRIG, PYROXD1, QKI, RAB10, RAB11A, RAB11B, RAB11FIP2, RAB3GAP2, RAB5IF, RAB7A, RABGAP1, RABL2A, RABL2B, RAC1, RAD51B, RAF1, RALGPS2, RAMP2, RASA2, RASGRF2, RBBP9, RBM34, RBM39, RBM8A, RBPMS, RCAN1, RCC1, RCHY1, RCOR1, RDX, RECQL, REPS1, RERE, REV3L, RGMB, RGS20, RHD, RHOXF1, RHOXF2, RHOXF2B, RIPOR3, RMND5A, RNASEH1, RNASEH2B, RNASEL, RNF103, RNF103-CHMP3, RNF11, RNF115, RNF13, RNF135, RNF207, RNF32, RNFT2, RO60, ROBO2, ROR1, RORA, RPGRIP1L, RPH3AL, RPL10, RPL36AL, RPL37A, RPP38, RPS2, RPS29, RREB1, RRP7A, RSBN1L, RSU1, RTCA, RUNX1, RUNX1T1, RUVBL2, S1PR1, SAMD4A, SAP30L, SARNP, SATB2, SAXO1, SCARB2, SCCPDH, SCML2, SCOC, SCUBE3, SDCCAG8, SEC14L1, SEC14L2, SEC24D, SEMA3E, SEMA4D, SENP7, SERF1A, SERF1B, SERHL2, SERINC5, SET, SETD7, SETDB1, SF1, SFMBT2, SFRP1, SGK3, SGPP2, SH3BP5L, SHH, SHMT2, SHOC2, SHROOM4, SIAH1, SIDT1, SIGLEC10, SIK3, SKAP2, SLA2, SLC12A2, SLC15A3, SLC16A4, SLC17A5, SLC1A5, SLC22A13, SLC22A23, SLC22A4, SLC22A5, SLC24A2, SLC25A13, SLC25A21, SLC25A34, SLC25A46, SLC26A4, SLC29A3, SLC2A14, SLC2A5, SLC2A7, SLC38A2, SLC39A10, SLC44A3, SLC4A5, SLC75A1, SLC7A4, SLC9A3, SLC9B1, SLF2, SMAD1, SMARCA5, SMARCAL1, SMARCE1, SMCO4, SMN1, SMN2, SNAI3, SNAP47, SND1, SNX8, SOD1, SOD2, SOX8, SP3, SPCS3, SPECC1L, SPEN, SPIDR, SPIN1, SPMIP2, SPPL2A, SPPL2C, SPPL3, SPTBN1, SRGAP1, SRP9, SRPK2, SRSF1, SRSF11, ST3GAL1, ST6GALNAC4, ST6GALNAC6, STAG2, STAG3, STAU1, STIM1, STK3, STX3, SUCNR1, SULT1A3, SULT1A4, SUMO1, SV2C, SVIL, SYNE1, SYNGR2, SYNPO2, SYT2, SYTL4, TAF1A, TAF9B, TAGAP, TAOK1, TAOK3, TAP1, TASOR2, TBC1D22A, TBL1XR1, TBL2, TCF12, TCF7L1, TESC, TESK2, TFCP2, TFDP2, TFIP11, TGFBR2, THADA, THAP6, THBS3, THOC2, THUMPD2, TIA1, TICAM2, TIMM10, TIPARP, TJP1, TLDC2, TLK2, TM6SF1, TMA7, TMC1, TMED7, TMED7-TICAM2, TMEM131, TMEM132A, TMEM140, TMEM147, TMEM161B, TMEM233, TMEM244, TMEM245, TMEM254, TMEM255A, TMEM263, TMEM41B, TMEM44, TMEM64, TMEM82, TMX2, TNFRSF10A, TNFRSF14, TNFSF10, TNPO1, TNPO3, TNRC6A, TNRC6B, TNXB, TOMM20L, TOMM6, TOP1, TOP3A, TOR1AIP1, TOR1AIP2, TP63, TPRG1, TPST2, TPT1, TRAF3IP2, TRAF3IP3, TRAF6, TRAM2, TRAPPC6B, TRHDE, TRIM2, TRIM34, TRIM5, TRIM6-TRIM34, TRIP11, TRNAU1AP, TSBP1, TSHZ2, TSHZ3, TSLIG2, TSLIG3A, TSPAN4, TSTD1, TTC21B, TTC28, TTC39C, TTN, TUT1, TVP23C-CDRT4, TWIST1, TXNIP, TXNRD2, TYROBP, UACA, UBAC2, UBAP1, UBE2B, UBE2H, UBE2K, UBE2L3, UBE3A, UBL7, UBR7, UBXN7, UCHL5, UFC1, UFSP2, UHMK1, ULK4, UNC13B, UNC5B, UNC5C, UNKL, URGCP, URI1, USP21, USP27X, USP32, USP34, USPL1, UTY, VAPB, VASH1, VIM, VIPR2, VPS35L, VWA5B2, VWA8, WAC, WDFY2, WDFY4, WDR47, WDR90, WHR1, WNT3A, WNT9A, WWC2, WWC3, WWOX, XCL1, XKR4, XRRA1, YIPF6, ZBTB16, ZBTB33, ZBTB37, ZC3H11A, ZDHHC20, ZDHHC9, ZEB1, ZEB2, ZFAND1, ZFHX3, ZFPM2, ZFTA, ZFY, ZMAT1, ZMYM2, ZMYM3, ZNF106, ZNF117, ZNF140, ZNF143, ZNF25, ZNF264, ZNF280D, ZNF286A, ZNF318, ZNF367, ZNF383, ZNF44, ZNF449, ZNF485, ZNF496, ZNF506, ZNF532, ZNF544, ZNF547, ZNF577, ZNF668, ZNF674, ZNF678, ZNF704, ZNF74, ZNF8, ZNF81, ZNFX1, ZSCAN2, ZSCAN30, ZSWIM6, ZYX
